Paper: PMC3051350
Gene lists read by software from the paper's tables and supplementary files (Rummagene). Names were converted to human gene symbols, whatever the organism studied; row order is not kept.

Column: v1.xml-Appendix_I-Gene
Genes (9): CYP2A6, CYP2C9, CYP3A4, SULT1A2, CYP1B1, CYP1A1, CYP2E1, NQO1, SULT1A1
